Paper: PMC5896562 (part 6 of 67)
Gene lists read by software from the paper's tables and supplementary files (Rummagene). Names were converted to human gene symbols, whatever the organism studied; row order is not kept.

Column: NIHMS882515-supplement-Supp_Table_4.xlsx-GSEA_Genesets_Analyzed-ACADSB
Caption: to annotate differentially enriched biological pathways (Fig. 2b, c, Extended Data Fig. 4, and **Supplementary Table 4a–f**)
Genes (2229): A2M, AARS1, AASS, ABCA2, ABCB6, ABCC1, ABCC4, ABHD3, ABI2, ABRACL, ACAA2, ACACA, ACADSB, ACADVL, ACAT1, ACBD3, ACKR3, ACLY, ACOT7, ACP6, ACSL1, ACSL4, ACSS2, ACTB, ACTG1, ACTN4, ACVR1B, ACYP1, ADA, ADAM10, ADAM17, ADAMTS1, ADAMTS4, ADAMTS9, ADARB1, ADCY8, ADCY9, ADD1, ADGRL3, ADH5, ADIPOR2, ADM, ADORA2A, ADORA2B, ADPRH, ADRA2B, ADRB2, AEBP1, AFDN, AFG3L2, AGO2, AGPAT3, AGPS, AGTPBP1, AGTRAP, AHNAK, AHNAK2, AIG1, AK1, AK3, AKAP11, AKR1A1, AKT1, AKT1S1, AKT2, AKT3, ALDH18A1, ALDH3A1, ALDH3A2, ALDH7A1, ALDH9A1, ALDOA, ALDOC, ALG8, ALKBH1, ALMS1, AMFR, AMOTL2, AMPD3, AMT, ANAPC10, ANAPC16, ANAPC2, ANAPC4, ANG, ANGPT1, ANGPTL4, ANKLE1, ANKRD13D, ANP32A, ANTXR2, ANXA1, ANXA4, AP1B1, AP1M1, AP2A2, AP2B1, APBA3, APBB1, APC, APLP2, APOBEC3F, APOD, APOL2, APOOL, APP, APTX, AQP11, AR, ARAP1, ARC, ARF1, ARF5, ARF6, ARFGAP3, ARHGAP11A, ARHGAP15, ARHGDIA, ARHGDIB, ARHGEF1, ARHGEF16, ARHGEF9, ARID1A, ARID5B, ARL4A, ARL8A, ARL8B, ARMCX1, ARNT2, ARPC5, ARRB1, ARRB2, ARRDC2, ARRDC3, ASAH1, ASAP2, ASB8, ASH1L, ASNS, ASPA, ASPH, ASS1, ATF1, ATF3, ATG12, ATG13, ATG3, ATG4C, ATM, ATN1, ATP13A3, ATP1B1, ATP2A1, ATP2A2, ATP2A3, ATP2B4, ATP2C1, ATP5F1A, ATP5IF1, ATP5MC3, ATP5ME, ATP5MF, ATP5MG, ATP6V0C, ATP6V0D1, ATP6V0E1, ATP6V1A, ATP6V1C2, ATP6V1G1, ATP7B, ATRX, AUTS2, AVPI1, AXIN1, B2M, B3GALT2, B3GAT1, B3GAT3, B3GNT7, B4GALT1, B4GALT5, B4GALT7, BAD, BAG3, BANF1, BARD1, BAZ1A, BBOF1, BCAS1, BCAT1, BCHE, BCKDHB, BCL10, BCL11A, BCL2, BCL2L1, BCL2L2, BCS1L, BHLHE40, BHLHE41, BIN1, BIRC2, BIRC5, BLMH, BLOC1S1, BMAL1, BMAL2, BMP2K, BMP6, BMPR1B, BMPR2, BNIP1, BNIP3, BRCA1, BRCA2, BRPF1, BRSK1, BRSK2, BTG2, BTG3, BUB1B, C1QL1, C2orf68, C3orf52, C3orf70, CA12, CA2, CA5B, CACNB2, CACNB4, CAD, CADM2, CALR, CAMK1, CAMK2D, CAMK2G, CAMLG, CANX, CAPG, CAPN3, CAPN7, CAPNS1, CARD10, CASP3, CASP6, CASP7, CASP8, CASP8AP2, CASP9, CAT, CAVIN1, CBR1, CBX3, CCDC12, CCDC90B, CCN1, CCN2, CCNA2, CCNB1, CCNB2, CCND1, CCND3, CCNE1, CCNF, CCNG2, CCNH, CCT6A, CD22, CD47, CD55, CD58, CD59, CD63, CD68, CD70, CD74, CD81, CD82, CD83, CD9, CDC23, CDC25A, CDC34, CDC37, CDC37L1, CDC42, CDC42BPB, CDC42EP1, CDC42EP2, CDC42EP3, CDC42EP5, CDC5L, CDC6, CDH1, CDH11, CDH2, CDH8, CDIP1, CDK1, CDK11A, CDK12, CDK14, CDK2AP1, CDK5R1, CDK5RAP1, CDK6, CDKL3, CDKL5, CDKN1A, CDKN1B, CDKN1C, CDKN3, CDR2L, CDT1, CDV3, CEBPB, CEBPG, CENPA, CENPB, CENPF, CENPL, CENPM, CENPN, CENPO, CENPP, CENPV, CEP43, CEP44, CERS1, CFL1, CFLAR, CGREF1, CHAF1A, CHD1, CHEK1, CHFR, CHKA, CHLSN, CHN2, CHORDC1, CHPT1, CHST15, CIAO2A, CIAO3, CIB1, CIRBP, CITED1, CKMT2, CKS1B, CLASP1, CLCN7, CLGN, CLIP1, CLMN, CLN3, CLN5, CLSPN, CLTA, CMPK1, CMPK2, CMTM3, CNOT2, CNOT4, CNTF, CNTNAP1, COASY, COBLL1, COCH, COG2, COG3, COL18A1, COL3A1, COL4A6, COL6A1, COL9A2, COL9A3, COMMD7, COPA, COPZ2, COTL1, COX18, COX5A, COX7B, COX7C, COX8A, CPE, CPEB1, CPM, CPNE3, CPNE7, CPPED1, CPSF2, CPT1A, CPT1B, CRABP2, CREB1, CREB5, CREBBP, CREBL2, CREBZF, CRIM1, CRIP1, CRIP2, CRK, CRKL, CROT, CRYAB, CSE1L, CSF1, CSNK1A1, CSNK1E, CSNK1G2, CSNK1G3, CSNK2A1, CSRNP2, CSRP1, CST3, CSTF1, CTBP1, CTBP2, CTDSP2, CTNNA1, CTNNAL1, CTNNB1, CTNNBIP1, CTNND1, CTNS, CTPS1, CTSC, CTSH, CTSO, CTTN, CUEDC2, CUL2, CUL4A, CXCL16, CXCR4, CYB561D2, CYB5A, CYBRD1, CYCS, CYFIP1, CYFIP2, CYP1B1, CYREN, CYTH3, DAB2, DAP, DARS1, DBNDD2, DBP, DCAF8, DCBLD2, DCTN1, DCUN1D5, DDB1, DDB2, DDHD2, DDIT4, DDOST, DDR1, DDX18, DDX20, DDX39A, DDX3X, DDX52, DEAF1, DENND1B, DEPTOR, DERA, DERL1, DERL2, DERL3, DGCR6, DHCR24, DHRS1, DHRS2, DHX15, DHX37, DHX38, DIPK2A, DKC1, DLAT, DLG1, DLG4, DLG5, DLGAP5, DLX5, DMC1, DMXL2, DNAAF19, DNAJA1, DNAJA3, DNAJB1, DNAJC1, DNAJC6, DNASE1, DNM1, DNM3, DNMT1, DOCK10, DOCK5, DOCK6, DOCK9, DPF2, DPM1, DPM2, DPP3, DPYSL2, DRAP1, DRC4, DRC8, DROSHA, DSG2, DST, DTX3L, DUS2, DUSP1, DUSP14, DUSP2, DUSP5, DUSP9, DUT, DVL2, DYNC1H1, DYRK1A, DZIP1, E2F2, E2F3, E2F5, E2F7, E2F8, EBP, EBPL, ECH1, ECI2, ECM1, ECSIT, ECT2, EDEM3, EDF1, EED, EEF1E1, EEF1G, EFHD2, EFTUD2, EGLN1, EGLN3, EGR1, EHBP1, EHD4, EHMT2, EID1, EID2, EIF1, EIF2AK1, EIF2AK3, EIF2AK4, EIF2B1, EIF2S2, EIF2S3, EIF3A, EIF3B, EIF4A2, EIF4E, EIF4G1, EIF5B, ELK1, ELOVL2, ELOVL5, ELOVL6, ELP1, EMD, EMG1, EMILIN3, EMP1, EMP3, ENDOD1, ENPP1, ENPP2, ENPP3, ENTPD5, EP300, EPB41, EPB41L2, EPHB4, EPHX1, EPS8, ERBB3, ERCC1, ERCC3, ERCC5, ERF, ERGIC3, ERI1, ERO1B, ESCO2, ESPL1, ESS2, ETF1, ETFA, ETFB, ETV4, EVL, EVPL, EWSR1, EXO1, EXO5, EXOC3, EXOSC2, EXPH5, EXT2, EXTL3, EZR, F11R, F12, F3, F8A1, FADS1, FADS3, FAF1, FAM135A, FAM162A, FAM234B, FAM3C, FAM53B, FANCA, FANCF, FANCM, FARP1, FARP2, FASN, FBL, FBLIM1, FBLN7, FBN1, FBP1, FBXO38, FDFT1, FDPS, FDX1, FERMT2, FES, FGD6, FGF13, FGF7, FGFR1, FGFR3, FGFR4, FGFRL1, FGL2, FHL1, FIG4, FJX1, FKBP5, FLII, FLNA, FLOT1, FLOT2, FMO5, FMR1, FN1, FNBP1L, FNIP1, FOS, FOSL1, FOSL2, FOXK2, FOXM1, FOXN3, FOXO1, FOXO3, FOXO4, FOXP2, FRAT1, FRY, FRZB, FSCN1, FST, FSTL1, FTO, FTSJ3, FUT4, FXYD3, FXYD6, FYN, FZD2, FZD7, G3BP1, G6PD, GAB1, GAB2, GABPA, GABRA2, GADD45A, GADD45B, GALK1, GALNT1, GALNT10, GALNT2, GALNT4, GAPDH, GAS1, GATAD2A, GATM, GCDH, GCH1, GCHFR, GCLC, GCNT1, GCNT2, GDF10, GDPD1, GET1, GET4, GFM2, GGA2, GGCX, GGH, GGT1, GINS1, GIPC1, GLCCI1, GLIPR2, GLMN, GLMP, GLRA3, GLRB, GLRX3, GLS, GLUD2, GM2A, GMEB1, GMNN, GMPS, GNA11, GNAI1, GNAI2, GNAI3, GNAS, GNB3, GNE, GNG10, GNG11, GNG12, GNG2, GNG5, GNG7, GNS, GORASP2, GOSR2, GPAA1, GPAM, GPC2, GPC6, GPD2, GPR17, GPR19, GPR37, GPR63, GPRC5B, GPT2, GRB10, GRB14, GRB2, GRK2, GRK3, GRK4, GRK5, GRN, GSDMB, GSK3A, GSK3B, GSN, GSPT1, GSPT2, GSR, GSTM1, GSTO1, GSTP1, GSTZ1, GTF2E2, GTF2F1, GTF2F2, GTF2H1, GTF2H2, GTF2I, GTF3C1, GTPBP4, GUK1, GULP1, GXYLT1, H1-10, H1-2, H1-4, H2AC6, H2AZ1, H2BC11, H2BC21, H2BC3, H2BC9, H4C11, H4C3, HABP4, HACD1, HACD3, HACL1, HADHA, HAS2, HAT1, HBP1, HCN3, HDAC1, HDAC3, HDAC5, HDAC9, HDGF, HDLBP, HEBP1, HECTD2, HELLS, HELZ, HERC6, HEXIM1, HEXIM2, HEYL, HIBCH, HIC2, HIF1A, HIPK3, HIRIP3, HIVEP2, HIVEP3, HJURP, HK1, HK2, HLA-B, HLA-DMB, HLA-DPB1, HMGA1, HMGB2, HMGN1, HMGXB4, HMMR, HMOX1, HNMT, HNRNPA2B1, HNRNPM, HOMER1, HOXA10, HOXB13, HOXD9, HPCAL1, HPF1, HPRT1, HPS1, HPSE, HRAS, HS6ST1, HSDL2, HSF1, HSP90AA1, HSP90AB1, HSPA14, HSPA1L, HSPA2, HSPA8, HSPB1, HSPG2, HTRA1, HUNK, HUWE1, HYCC1, HYOU1, ICA1, ICAM1, ICAM2, ID2, ID3, ID4, IDH1, IDH3A, IDH3G, IER2, IER3IP1, IFI44, IFIT2, IFITM1, IFNAR1, IFNGR2, IFRD1, IFRD2, IFT27, IFT52, IFT57, IGF1R, IGF2R, IGFBP2, IGFBP4, IGFBP5, IGFBP7, IKBKG, IL10RB, IL12A, IL13RA1, IL17RB, IL18BP, IL1RAP, IL20RB, IL4R, IL6R, IL6ST, IL7R, ILK, ILRUN, IMP3, IMPA1, INF2, ING2, ING4, INO80, INPP4B, INPP5E, INPP5K, INPPL1, INSIG1, INSR, IPO7, IQGAP3, IRAK1BP1, IRF2BPL, IRF3, IRF7, IRS1, IRS2, ISG20, ITGA1, ITGA4, ITGA5, ITGB1, ITGB1BP2, ITGB3, ITGB8, ITPKA, ITPKB, ITPR1, ITPR2, ITSN1, ITSN2, IVNS1ABP, JAG1, JAG2, JAK1, JAK2, JMY, JPH1, JPT1, JRK, JTB, JUN, JUNB, KALRN, KAT2A, KAT2B, KAT5, KATNAL1, KATNB1, KCNH2, KCNIP2, KCNJ14, KCNK1, KCNK2, KCNN4, KCTD15, KDELR1, KDM3A, KDM5B, KDM5C, KIF11, KIF1B, KIF4A, KIF5A, KIF6, KIF7, KIFC1, KIFC3, KIT, KIZ, KLF10, KLF3, KLF6, KLHDC2, KLHDC3, KLHL2, KLHL5, KLHL9, KMT2A, KPNA1, KPNA5, KRAS, KRIT1, KRR1, KRT18, KRTCAP2, L2HGDH, LAMA2, LAMA3, LAMB1, LAMC1, LAMP2, LAPTM5, LARP1, LAT, LDLR, LEPR, LETM1, LGALS1, LGALS3, LGALS3BP, LGALS8, LGALSL, LGR4, LGR5, LHX2, LHX6, LIF, LIFR, LIG1, LIG3, LIG4, LIMK2, LIN9, LITAF, LIX1, LIX1L, LLGL1, LMCD1, LMNB1, LMO4, LOX, LPCAT2, LPCAT3, LPIN1, LPIN2, LPL, LRFN4, LRP4, LRRN1, LRRN3, LSM4, LTA4H, LTB4R, LTB4R2, LTBP1, LTBP3, LTBP4, LTBR, LUM, LY6E, LYN, LYPD3, LYPLAL1, LYST, LZTFL1, M6PR, MACF1, MACROH2A1, MAD1L1, MAD2L1, MAF, MAFF, MAG, MAGEE1, MAGI1, MAK16, MAML1, MAN1A2, MAN2A1, MANF, MAOA, MAP1A, MAP1S, MAP2K1, MAP2K3, MAP2K5, MAP3K1, MAP3K12, MAP3K20, MAP3K5, MAP3K7, MAP3K8, MAP3K9, MAP4K1, MAP4K5, MAPK1, MAPK10, MAPK11, MAPK12, MAPK14, MAPK3, MAPK6, MAPK7, MAPK8, MAPK9, MAPKAPK2, MAPKAPK3, MAPKAPK5, MAPRE1, MARCKS, MARK2, MARK3, MARK4, MAST3, MB21D2, MBD1, MBD3, MBP, MBTPS2, MCAM, MCCC2, MCL1, MCM10, MCM2, MCM6, MCM8, MDK, MDM2, MDM4, ME3, MECP2, MED13, MED16, MED17, MED4, MED8, MED9, MEF2C, MEGF6, MEIS1, MEMO1, MEPCE, MERTK, MEST, METAP2, MGAT2, MGST3, MIA, MICA, MIF, MIF4GD, MINK1, MINPP1, MITF, MKNK2, MKRN1, MLH1, MLST8, MMP11, MMP15, MMS22L, MMUT, MNT, MOAP1, MOCS2, MOGS, MPHOSPH8, MPHOSPH9, MPV17, MPZL2, MR1, MRE11, MRPL15, MRPL32, MRPL34, MRPL38, MRPL4, MRPL40, MRPL46, MRPL51, MRS2, MSH2, MT1A, MT2A, MTAP, MTCL1, MTCP1, MTDH, MTFR1, MTHFD2, MTHFR, MTIF3, MTM1, MTMR8, MTOR, MVD, MX1, MXD1, MXD4, MYADM, MYBBP1A, MYC, MYD88, MYH9, MYL5, MYL6B, MYLIP, MYLK, MYNN, MYO1C, MYO1D, MYO5C, MYO6, MYO9A, MYOM1, N4BP2, N4BP2L2, NACA, NAGLU, NAMPT, NANP, NAPB, NASP, NAV3, NBEA, NBN, NCAM1, NCAPH, NCBP2, NCK1, NCOA1, NCOA3, NDC1, NDRG1, NDUFA1, NDUFA13, NDUFA6, NDUFA7, NDUFA9, NDUFB3, NDUFS1, NDUFS3, NDUFS8, NECTIN2, NECTIN3, NEDD9, NEK2, NEK6, NELFA, NEU1, NF2, NFAT5, NFATC1, NFATC2IP, NFATC4, NFE2L2, NFE2L3, NFKB1, NFKB2, NFKBIA, NFKBIZ, NFU1, NFYC, NIBAN1, NID2, NIN, NKRF, NKX3-1, NKX6-1, NLRX1, NME1-NME2, NME2, NME4, NME6, NNT, NOL7, NOMO1, NOP2, NOTCH2, NOTCH4, NPAS3, NPC1, NPEPPS, NPHP3, NPL, NPM2, NPNT, NPR2, NR1H2, NR2C2AP, NR2F1, NR4A1, NR4A2, NRARP, NRAS, NRBP2, NRCAM, NRP1, NRP2, NRXN1, NSA2, NSD1, NSL1, NT5E, NUAK1, NUBP1, NUCB2, NUCKS1, NUDC, NUDT1, NUDT11, NUDT19, NUDT3, NUMB, NUP107, NUP205, NUP210, NUP214, NUP43, NUSAP1, NXN, OAS1, OAZ1, OCEL1, OCIAD2, OCRL, ODC1, ODF2L, OGG1, OIP5, OLA1, OLIG2, OMG, OPTN, ORC1, ORC2, ORC3, ORC4, OSBPL5, OSBPL8, OSTF1, OTUD5, P2RX4, P2RX5, P2RX6, P2RX7, P4HA1, P4HA2, PABPC1, PABPC4, PAFAH1B1, PAG1, PAGR1, PAICS, PAK1IP1, PALLD, PAQR4, PARD6B, PARL, PARP8, PARS2, PATZ1, PBX2, PBX3, PC, PCCB, PCDH18, PCDH9, PCIF1, PCLAF, PCM1, PCNA, PCNT, PCOLCE, PCSK6, PCYT2, PDAP1, PDCD10, PDCD4, PDE9A, PDGFD, PDGFRA, PDIA6, PDK1, PDK4, PDLIM4, PDLIM5, PDLIM7, PDXDC1, PDZRN4, PEPD, PEX10, PEX11B, PEX19, PEX5, PFDN4, PFKL, PFKP, PFN2, PGF, PGLS, PGM2L1, PGM5, PGPEP1, PGRMC1, PHACTR1, PHACTR2, PHB1, PHF1, PHF11, PHGDH, PHLDA1, PHLPP1, PHYH, PIAS1, PIAS2, PIAS3, PIAS4, PICALM, PICK1, PIGB, PIGC, PIGT, PIGU, PIGY, PIK3C3, PIK3CA, PIK3CB, PIK3CD, PIK3R1, PIK3R3, PIK3R4, PIM1, PIM2, PIMREG, PINK1, PIP4K2B, PIP5K1C, PISD, PITRM1, PKIA, PKNOX1, PKP2, PKP4, PLA2G3, PLA2G4B, PLAT, PLAUR, PLBD1, PLCB3, PLCD1, PLCE1, PLCG1, PLCL1, PLD1, PLD3, PLEKHA4, PLEKHO1, PLK2, PLK3, PLK4, PLOD2, PLP2, PLPP3, PLSCR3, PMAIP1, PMP2, PNKP, PODXL, POLA2, POLB, POLD1, POLE, POLE2, POLH, POLQ, POLR1C, POLR2D, POLR2E, POLR2F, POLR2J, POLR2K, POLR2L, POLR3C, POLR3F, POLR3G, POM121, POSTN, POU6F1, PPA1, PPARA, PPARGC1A, PPARGC1B, PPAT, PPCDC, PPFIBP1, PPIA, PPIB, PPIG, PPIH, PPM1A, PPM1B, PPM1G, PPP1CA, PPP1CB, PPP1R2, PPP1R9B, PPP2CA, PPP2R1B, PPP2R2A, PPP2R2B, PPP2R5B, PPP2R5C, PPP2R5E, PPP3CA, PPP3CC, PPP3R1, PPP4R2, PPP5C, PPT1, PRDM15, PRDX2, PRDX4, PRDX6, PREX1, PRICKLE1, PRIM1, PRKAB2, PRKAG2, PRKAR1A, PRKAR2B, PRKCA, PRKCD, PRKCE, PRKDC, PRKX, PRMT2, PRMT2IP, PROCR, PROM1, PRRC2C, PRRG1, PRRX1, PRSS23, PSENEN, PSIP1, PSMA4, PSMA7, PSMB1, PSMB10, PSMB2, PSMB5, PSMB6, PSMB7, PSMB8, PSMC1, PSMC2, PSMC3, PSMC3IP, PSMC4, PSMC6, PSMD1, PSMD13, PSMD14, PSMD8, PSME3IP1, PTGDS, PTK2, PTK2B, PTK7, PTMA, PTMS, PTP4A1, PTPA, PTPN11, PTPN14, PTPN21, PTPN3, PTPN9, PTPRM, PTPRS, PTPRZ1, PTTG1, PUM3, PWP1, PWWP2A, PXDN, PXMP2, PYCARD, PYCR1, PYGB, PYGL, QSOX1, R3HDM1, RAB13, RAB18, RAB27A, RAB29, RAB2A, RAB2B, RAB30, RAB32, RAB3A, RAB3B, RAB3D, RAB5A, RAB6B, RABGGTB, RAC1, RACGAP1, RAD51AP1, RAD54L, RADX, RAE1, RAF1, RALBP1, RANBP10, RANBP2, RANBP6, RAP1A, RAP1B, RARG, RASA1, RASD1, RASGRP1, RB1, RBBP6, RBBP7, RBL1, RBL2, RBM39, RBMS1, RBMX, RBP1, RBPJ, RBPMS, RBX1, RCAN1, RCBTB1, RCC1, RCN3, RECK, REEP5, RELA, RER1, RETREG3, RFC2, RFC3, RFC4, RFC5, RFX5, RFXANK, RGL2, RGR, RGS12, RGS16, RGS3, RHBDF2, RHOBTB3, RHOC, RHOG, RHOQ, RHOU, RIN2, RINT1, RIOK3, RIPK2, RIPOR2, RLF, RNASE4, RND1, RND3, RNF10, RNF114, RNF115, RNF13, RNF187, RNF41, RNH1, RNPEP, ROR1, RPA1, RPA3, RPAIN, RPE, RPL10, RPL11, RPL19, RPL24, RPL26L1, RPL27A, RPL29, RPL3, RPL31, RPL39L, RPL4, RPL9, RPLP0, RPN1, RPP30, RPP40, RPS10, RPS12, RPS13, RPS18, RPS19, RPS2, RPS27, RPS27A, RPS29, RPS6, RPS6KA1, RPS6KA3, RPS6KA4, RPS6KA5, RPS6KB1, RPS8, RRAGA, RRAGC, RRAS, RREB1, RRM2, RRN3, RRP12, RRP9, RRS1, RSBN1, RSL1D1, RTP4, RUNX1, RWDD3, RXRA, RYK, S100A1, S100A10, S100A11, SACS, SARS2, SAT1, SATB2, SBK1, SBNO2, SCAMP1, SCARA3, SCIN, SCML2, SCN1B, SCPEP1, SCYL3, SDC2, SDC3, SDC4, SDCBP, SDHA, SDHAF3, SEC24C, SEC24D, SEC31A, SEC61B, SEC62, SEC63, SECISBP2L, SEH1L, SEL1L, SELENBP1, SELENOP, SEMA3B, SENP2, SERF2, SERINC1, SERINC5, SERPINB8, SERPINF1, SERPINH1, SERTAD2, SESN3, SETD1B, SF1, SF3A2, SF3B1, SF3B3, SFRP1, SFXN3, SGCB, SGK1, SGK3, SGMS1, SGSH, SGSM3, SH3BGR, SH3BGRL2, SH3YL1, SHBG, SHC1, SHMT2, SHROOM3, SIAH1, SIAH2, SIGMAR1, SIN3A, SINHCAF, SIPA1, SIPA1L1, SKP1, SLC11A2, SLC13A1, SLC18B1, SLC1A3, SLC1A4, SLC22A23, SLC25A13, SLC25A15, SLC25A17, SLC25A36, SLC25A4, SLC25A53, SLC31A1, SLC31A2, SLC35A1, SLC35B1, SLC35D2, SLC35E1, SLC35E3, SLC35F2, SLC37A4, SLC38A3, SLC39A14, SLC44A1, SLC4A11, SLC5A6, SLC6A8, SLC7A1, SLC7A11, SLC7A2, SLC7A5, SLC7A8, SLC8A3, SLC9A1, SLFN12, SLIT2, SLPI, SMAD2, SMAD3, SMAD4, SMARCA4, SMARCD2, SMARCE1, SMC1A, SMC4, SMC6, SMG1, SMG9, SMIM7, SMNDC1, SMPD1, SMPD4, SMPDL3A, SMS, SNAI1, SNAPC2, SNAPIN, SNRPA, SNRPD2, SNRPD3, SNTA1, SNTB1, SNTB2, SNUPN, SNW1, SNX10, SNX19, SNX4, SOBP, SOD1, SORD, SORT1, SOS1, SOX13, SOX2, SOX4, SOX7, SP110, SPAG4, SPAG5, SPATA6, SPC24, SPECC1, SPHK1, SPIDR, SPIN1, SPIRE1, SPNS1, SPP1, SPRED2, SPTAN1, SPTBN1, SPTBN2, SPTLC1, SPTSSA, SQSTM1, SRC, SREBF1, SRF, SRI, SRM, SRPK2, SRPRA, SRSF1, SRSF10, SRSF3, SRSF6, SRSF7, SSB, SSR3, SSR4, ST13, ST3GAL1, ST3GAL4, ST3GAL6, STAM, STARD7, STAT1, STAT2, STAT3, STAT5B, STAT6, STC1, STC2, STEAP3, STIP1, STK10, STK38, STMN1, STMP1, STRADA, STT3A, STX16, STX3, STXBP2, STXBP5, SUB1, SUCLG2, SUMO2, SUN2, SUPT16H, SUPT5H, SURF1, SYDE2, SYNJ1, SYNM, SYNPO, SYPL1, SYVN1, TAB1, TAB2, TAF1D, TAF6, TAGLN2, TAP2, TASP1, TBC1D24, TBC1D30, TBC1D9, TBCC, TBCE, TBK1, TBL1X, TBX2, TCEA1, TCF7L2, TCHP, TCIRG1, TCN1, TDG, TECPR1, TEDC2, TENT4A, TENT5A, TERF2, TERT, TEX15, TEX261, TF, TFB2M, TFCP2L1, TFDP2, TFG, TFPI2, TFRC, TGFB1I1, TGFBR1, TGIF1, THBS1, THBS2, THBS3, THBS4, THY1, TIAM1, TIMM8B, TIMP2, TIMP3, TIPARP, TIPIN, TJP1, TKTL1, TLE1, TLE2, TLE5, TLN1, TLR3, TMED10, TMEM100, TMEM106B, TMEM106C, TMEM109, TMEM123, TMEM165, TMEM176B, TMEM237, TMEM259, TMEM39A, TMEM41B, TMEM50B, TMEM63A, TMEM71, TMEM97, TMPO, TMSB10, TMSB4X, TMTC2, TMTC4, TMUB1, TMX1, TNC, TNFAIP3, TNFAIP6, TNFRSF12A, TNFRSF19, TNFRSF1A, TNFRSF21, TNFSF10, TNFSF12, TNFSF13, TNIK, TNIP2, TNPO1, TNPO2, TNPO3, TNS1, TOB1, TOLLIP, TOMM20, TOMM22, TOMM40, TOP2A, TOPBP1, TOR1AIP1, TP53, TP53BP2, TP73, TPD52, TPD52L1, TPM1, TPM4, TPMT, TPP2, TPX2, TRA2B, TRAF6, TRAFD1, TRAM1, TRAT1, TREX1, TRIB1, TRIB2, TRIB3, TRIM23, TRIM33, TRIM37, TRIM47, TRIO, TRIOBP, TRIP13, TRIR, TRPC1, TSC1, TSC22D3, TSNAX, TSPAN4, TSPAN5, TSPAN6, TSPO, TTC7A, TTF2, TTK, TTYH1, TUBA1A, TUBA4A, TUBB, TUBB2A, TUBB4B, TUBGCP2, TUFT1, TVP23B, TWF1, TXN, TXNIP, TXNRD1, TXNRD2, TYMS, TYRO3, UAP1L1, UBA5, UBB, UBE2C, UBE2D1, UBE2E2, UBE2G1, UBE2L3, UBE2S, UBE2T, UBE3A, UBE3C, UBL7, UBN1, UBXN2B, UCK2, UCKL1, UCP2, UGCG, UGP2, UHMK1, UHRF1, ULBP2, UMPS, UNC13B, UPF3B, USE1, USP1, USP2, USP22, USP4, UTP25, UXT, VAMP3, VAMP5, VARS2, VASP, VAT1, VBP1, VCAN, VCPIP1, VDAC1, VDAC3, VEGFA, VPS13B, VPS37B, VWA1, VWF, WARS1, WASF3, WASHC3, WDR1, WDR37, WDR4, WDR77, WDR91, WIPI1, WNK3, WRNIP1, WSB1, WWP2, WWTR1, XAB2, XBP1, XIAP, XPC, XPO1, XRCC5, XRCC6, YARS1, YES1, YIPF1, YJU2, YRDC, YWHAB, YWHAG, YWHAQ, YWHAZ, YY1, ZC3H12C, ZC3H14, ZC3H3, ZC3HC1, ZCCHC17, ZCRB1, ZCWPW2, ZDHHC14, ZFP36, ZFP36L2, ZFP82, ZFYVE26, ZFYVE9, ZHX1, ZHX2, ZMAT3, ZMPSTE24, ZNF124, ZNF148, ZNF22, ZNF304, ZNF43, ZNF441, ZNF444, ZNF496, ZNF521, ZNF544, ZNF593, ZNF600, ZNF616, ZNF623, ZNF638, ZNF710, ZNF717, ZNF747, ZNF839, ZNHIT3, ZRANB2, ZSCAN26, ZWINT
